Source: Rummagene, which extracts columns of genes from supplementary tables. Genes are given as human symbols even where the study used another organism, and not in the table's order.

Genes (6): BAG6, CLIC1, MSH5, C6orf47, GPANK1, PRB3
Column: jcm-14-05307.nxml-Table_A1-Zone

Paper: PMC12347427
